Paper: PMC9399642
Source: Rummagene, which extracts columns of genes from supplementary tables. Genes are given as human symbols even where the study used another organism, and not in the table's order.

Column: fgene-13-850195.nxml--Downregulated_genes
Caption: we performed Volcano analysis of microarray data from GEO database using a threshold of |Log**2**  List of genes with the most prominent difference in expression between the PABC and the normal groupsGeneCXCL11NEK2COL10A1ADAMDEC1INHBACXCL10IQGAP3CDKN3ANLNSCDCEP55GJB2SNX10MMP9RRM2CDKN2BASPMIL21RSLC35F6///CENPA
Genes (13): ACTG2 CAPN6 CD300LG CD36 DLK1 ECRG4 FABP4 ID4 OSR1 PIGR SAMD5 SFRP1 TAC1

Column: fgene-13-850195.nxml--Unnamed_4
Genes (16): ADAMDEC1 ANLN ASPM CDKN2B CDKN3 CEP55 COL10A1 GJB2 IL21R INHBA IQGAP3 MMP9 NEK2 RRM2 SCD SNX10

Column: DataSheet1.doc-0-Gene_name
Caption: Click here for additional data file
Genes (11): CAV1 EDN1 EGFR EGR1 IGF1 NGFR NTF3 NTRK2 PLCB1 PTGS2 SOX10

Column: DataSheet1.doc-1-Protein_name
Caption: Click here for additional data file
Genes (46): ANAPC10 AREL1 AURKA BCL2L11 BRCA1 CAPZA1 CASP1 CD274 CD44 CD55 COPS6 CSF3R DCTN5 DYNC1I1 FAS FASLG FBXL7 FBXO7 GMPS GPS1 GRIA1 HLA-DPB1 HNRNPU IFIT1 IL1B IL23A IL6R IRS1 ISG15 KLHL13 KLHL22 LCK LOC102723407 MX1 NCK1 NDE1 POLR2I PTPRC RNF19A RNF41 STAT5A TLR10 TLR6 TRIM28 TRIM36 UBE2D4

Column: DataSheet1.doc-2-Protein_name
Caption: Click here for additional data file
Genes (29): ACTA2 ACTG2 CAV1 EDN1 EFNB2 EFNB3 EGFR EGR1 EPHA2 FGFR1 IGF1 JUN KIT LRP5 MYC MYH11 MYL9 MYLK NES NGFR NTF3 NTRK2 PAK3 PLCB1 PTGS2 RELN SOX10 TCF7L2 TPM2
